Gene lists read by software from the paper's tables and supplementary files (Rummagene). Names were converted to human gene symbols, whatever the organism studied; row order is not kept.

Genes (97): BTK CAMTA1 CBL CCK CCNA1 CCNQ CDC42BPA CDK4 CDKN2A CNOT9 CNTN5 COL3A1 CPA3 CPED1 CTNNA3 CTNNB1 CYP3A4 CYP3A5 DCLK3 DDX3X DMC1 DSG3 EMG1 EPHA4 EPHA6 EPHA7 EZH2 FGFR2 FLT1 FRMPD4 GLI1 GML GNAQ GUCY2F HRAS HSD11B1 IDH1 IGF1R KCND2 KEL KIT KMT2A KNSTRN KRAS KRT73 KRTAP5-10 KYNU LGR6 MAN1A1 MAP2K1 MPP7 MSTN MYO16 MYO3B NAP1L2 NBPF1 NF1 NGF NRAS NUDT11 NUP214 OR4S2 OR6C74 OXA1L PARM1 PDGFRA POTEG PPP6C PTEN PTPN11 PTPN22 R3HCC1L RAC1 RB1 RELN RIPK4 RPTN S100A8 SELP SLC27A5 SLC38A4 SLC9C2 SYK THSD7B TP53 TP63 TPTE TRERF1 TTN USH2A USP17L2 USP9X VSIR WHR1 XIRP2 ZFX ZNF780B
Column: 41467_2019_13161_MOESM4_ESM.xlsx-Supplementary_Data_2-Unnamed_1
Caption: can be so dramatic that the phenomenon has been described colloquially as the ‘Lazarus syndrome’3**1**  Supplementary Data 1

Paper: PMC6853924
